Paper: PMC7177501
Gene lists read by software from the paper's tables and supplementary files (Rummagene). Names were converted to human gene symbols, whatever the organism studied; row order is not kept.

Column: ijerph-17-02336.nxml--Name
Caption: the environmental samples were collected in the upper Adige River catchment in Northern Italy (**Table 1**)  Name of sites, location, GPS coordinates, land use matrix and number of samples collected per each siteAGR1MOROTREAGR2AGR3BOCAME1ME2ME3ME4MON1MON2VAL
Genes (9): MON2, AGR2, ME3, ME2, CALR, TXNDC12, ME1, TREH, AGR3
